Source: Rummagene, which extracts columns of genes from supplementary tables. Genes are given as human symbols even where the study used another organism, and not in the table's order.

Genes (7): DNAH1, DNAH8, INSL6, LRRC56, NEK10, ODAD1, ODAD3
Column: BSR-2019-2510_supp.xlsx-Sheet1-Unnamed_5
Caption: Supplementary Table S1  Click here for additional data file

Genes (20): CCDC40, CFAP298, DNAAF1, DNAAF11, DNAAF19, DNAAF2, DNAAF4, DNAAF5, DNAAF6, DNAH1, DNAH5, DNAH9, DNAI2, DNAL1, LRRC56, NME8, ODAD1, ODAD2, ODAD3, ZMYND10
Column: bsr-40-bsr20192510.nxml--Ultrastructural_phenotypes
Caption: Most of the known KS-associated genes are involved in specific ultrastructural defects of cilia (**Table 2**)  Summary of genes that are associated with KSNormal axoneme ultrastructure−ODA defectsCILD3CILD6CILD9CILD16CILD20CILD23CILD30CILD35CILD37CILD39CILD40IDA defectsODA and IDA defectsCILD10CILD13CILD17CILD18CILD19CILD22CILD25CILD26CILD28CILD36CILD38IDA defects and axonemal disorganizationCILD15ODA, IDA and nexin bridges defectsVariable structural defectsUnclear

Paper: PMC7298131
